Paper: PMC13488481
Gene lists read by software from the paper's tables and supplementary files (Rummagene). Names were converted to human gene symbols, whatever the organism studied; row order is not kept.

Column: ADVS-9999-e77201-s001.xlsx-Table_S1-Unnamed_1; ADVS-13-e77201-s002.xlsx-Table_S1-Unnamed_1
Genes (1185): KRT9, RPL11, COPA, TFAM, RAB13, UHRF1, EIF2S3, PIGU, GSK3B, SGPL1, HK2, KHDRBS1, KHSRP, ADRM1, HNRNPDL, PIGO, LMAN1, MAVS, RPS18, FARSA, RBM14, TRIM32, ITGA3, SDAD1, MRPL35, WDR12, EIF4A3, HCFC1, DDX47, ALDOC, SFXN2, TMCO1, RPL34, TMX2, CCT6A, LARS2, ITGA6, STEAP3, TTYH3, TTC3, RPLP2, BMS1, ALDH9A1, RPL31, NIBAN2, ALDH7A1, NOP58, MIF, DKC1, SLC67A1, GMPS, KRT18, CLPP, FERMT2, UTP20, RCC2, RUVBL1, PDPR, PDIA3, TM9SF2, LYAR, HSD17B4, VKORC1, FUBP1, XRCC5, SFPQ, ALB, RAB35, RRP8, TSR1, HNRNPC, UHRF2, PHB1, LAMB3, RPN1, RETSAT, GPAT3, H3-7, AP1G1, ERAL1, MYL6, GNAS, ATP13A3, METTL17, LGALS1, PIGG, GPATCH4, SLC35B2, FNIP1, COL22A1, NPC1, GOT2, NUP133, CAPN1, SEC61B, CHD3, PCBP1, RRP1B, TIMM21, OPA1, DHX30, CARM1, C1orf35, POLR2B, SLC3A2, RANBP2, CYB5R3, PSMA4, RPL15, ACADM, YWHAG, CCT3, ADH5, KRT17, SRSF10, TOP1, MBOAT7, SELENOO, GPX8, UTP18, SEPTIN7, IARS2, RPRD1A, SDF2, ATP2C1, NAE1, DARS2, TOR1AIP2, ACOT9, MATR3, SRSF1, SNRNP40, MRPL27, DDB1, STIP1, SLC29A1, DDX52, SRSF6, P4HA1, LMNB1, BASP1, CAPN2, NDRG1, RPS3, RBM4, RPS27, INF2, ETFA, IVD, LUC7L2, NDUFS7, AARS2, SH3BGRL3, EMC8, MTHFD1, THNSL1, TXNDC12, CUL4A, BRD4, CS, RPL19, RPL36, RPL7, LYN, SEC11A, UQCRC1, HSPA5, AP2M1, MRPS18A, HSP90AA1, PIGT, NDUFS3, MRPL2, RAC2, PDLIM7, LONP1, HNRNPH3, HNRNPR, S100A11, AARS1, DNAJC10, GDI2, RAN, THOC2, RAB5C, KRT1, ARF4, FDFT1, SLC25A22, FASTKD5, RAB7A, PFN1, CDC5L, TM9SF3, BUB3, DARS1, ANXA7, TCP1, ABCD3, NHP2, ILF3, MT-ND4, SRPRB, MSN, TMEM245, RPL7A, ITGB5, HNRNPL, PPIB, SLC16A3, HSDL1, RTN4, DDX27, HK1, RAD50, HMOX2, HNRNPF, YWHAE, HRNR, COPB2, ACACA, KPNB1, TRABD, IPO5, SLC25A4, CAPZA1, DYNC1H1, FLOT1, ESYT2, SMC4, H2BC26, CAND1, COPG1, PMPCB, RPL23A, SF3B3, PRAF2, PCK2, ALDH2, CLPX, MAGEB2, DDX17, IDH3A, CTNND1, GTPBP4, RAB14, RNH1, TXNDC5, KPRP, NOP56, FLNC, YIPF5, GATAD2B, ASPH, HSDL2, CCAR2, HNRNPM, CYP51A1, SEPTIN11, AHCY, SCARB2, GNB2, SUPT16H, NUCLEOLIN, PPAN, ANXA5, PGM2, ALG1, ATP13A1, DNAJC2, EFTUD2, ATP5F1B, RPN2, RANGAP1, STX17, RPS26, RPS5, ESYT1, DDX1, U2SURP, TUBA4A, MUS81, RPS24, PDCD6IP, GNB4, RFT1, HSPA9, APOO, HSPB1, HSPA4, HLA-C, GLYR1, UBA1, RSL1D1, TUFM, GPATCH8, LCP1, GALNT2, MYH9, POLR1G, DHRS2, KRT10, RPL24, ERO1A, LOX, PRDX1, MMP14, COX18, TRMT61B, CLN6, RFTN1, RRAS2, CASP14, ATP1A1, RPL35, RPS12, MRPL22, FTSJ3, TIMM50, EARS2, ARPC1B, TM9SF1, USP7, LDHB, RPS8, PFKP, TKT, RPS16, EIF5B, SMC2, GATAD1, HUWE1, DSC1, TTR, ACO2, TUBB, TEX10, NUP107, SMARCA4, IST1, SMC3, HMGB2, SPRR3, RBMX, GNL2, PAICS, SSRP1, DHX9, SUCLG2, FAF2, KIF2C, SCD, PSMC2, PDE12, PKP1, TARS1, UQCRQ, RAB31, ANKHD1, TOP2B, PUM3, PSMD3, TRIP13, ACSL3, ATL2, PHGDH, MAP1B, RRS1, TAP1, EMD, HACD3, ERP29, LBR, CCT8, ERGIC1, PGK1, SRSF9, ANXA11, ATAD3A, PSMD2, TFRC, SRRM2, MCCC1, CTSA, SON, RCC1, ERP44, BOP1, SUCLG1, DCD, RPL38, ZYX, EEF2, DEK, POR, DDX3X, MAT2A, RAB15, MRPS12, RFC4, SNRPB, MRPL37, TUBB6, SERPINB12, PNPT1, SRSF3, ELMOD2, ECE1, PSMD1, PCCB, EPHB2, TOP2A, RPL6, RPS28, TRIR, RPL17, ERG28, ASNS, MIPEP, PARP1, ITGA2, CLCC1, ANXA1, NUP188, RACK1, PRSS3, RABGGTB, TECR, FLNB, RECQL5, PMPCA, GFPT2, FDXR, DDX23, CORO1C, HNRNPA1, RPL12, SERINC1, GCN1, TAP2, TARDBP, CALR, YBX1, SEH1L, GAR1, SELENOK, ZNF207, SYVN1, CEBPZ, LRRC59, RFC3, ATP5F1A, PRPF38A, LARS1, EPRS1, TMEM167A, PCNA, U2AF2, MCM3, NUP155, ERLIN1, ILF2, LPCAT1, TBL2, SF1, PCMT1, AFG3L2, P4HB, RPS7, SACM1L, RPAP1, PPARD, ACAT1, CAD, SLC2A1, SLC39A14, TOMM70, TMX1, CAV1, NOM1, WDR3, DLST, CHTF18, STING1, SEPTIN2, MTCH2, NT5DC2, HADHB, EBNA1BP2, KRT5, RPS6, HSPH1, ATIC, FUS, S100A16, BAZ2A, TMEM109, ACOT7, RPS15A, SQSTM1, SNAP23, HSP90B1, PRDX4, TMEM165, PPL, AUP1, ELAC2, NOC2L, IKBIP, PSMC6, TMPO, AASDHPPT, FEN1, LMNA, SEC62, NUP205, RPL18, ACAD9, RPL10, TBCD, SOAT1, CHTOP, NUMA1, SNRPA1, NAT10, WDR1, IFI16, SPTAN1, LAG3, H3-3A, CCDC137, RPF2, RPL30, HSP90AB1, TXNL1, SRP68, FBL, DDX18, CDKAL1, ABCB6, HSD17B11, DDX56, SLC6A6, ARL6IP1, CTSB, EHBP1L1, EIF3D, VIM, ZC3HAV1, SUN2, POLR2A, MYO1B, RPL21, IGF2R, ACTL6A, PSMD14, KRT78, JUP, OGDH, CPNE1, NCEH1, RPS11, GLG1, GFM1, ERLIN2, MAP4, RPL9, PSMC1, FLNA, RBM25, DDX5, ACBD3, PFN2, PNN, HNRNPA2B1, MRPL38, DSP, PCYOX1, LMF2, GTF2I, NCAPH, COX5A, POLDIP2, PITRM1, EIF4G1, NDUFV1, LARP1, RB1, RER1, KRT6B, WLS, MARS1, RRP1, HNRNPA3, EMC1, EIF4A1, CPSF6, SLC7A5, FLG, APEX1, RARS1, SLC25A13, PNPLA8, SLC16A1, ATP1B1, PTCD3, PPIF, SDHB, DHCR24, SNRPE, SNU13, NONO, CDC37, VKORC1L1, MRPS27, WDR82, ATRX, MRPS15, RPL10A, ELOC, PRDX3, GLCE, STT3B, RPLP0, MT-ND5, CTAG1A, EHMT1, DNTTIP2, C1QBP, XPO7, HNRNPUL1, GSTK1, PWP2, RPL27, SUPV3L1, MT-CO2, MYBBP1A, PLAA, CSTA, RBM39, VCL, TRPV2, MRPL39, CAT, MCM5, VARS1, IDH1, YWHAH, CKAP4, PSMB7, MFN1, ALDH18A1, SURF6, SFXN3, PRKDC, RPL18A, MAGED2, MELTF, MCCC2, PCBP2, KRT13, UTP23, LDHA, ARCN1, SEC63, TMEM43, PSMB6, ACIN1, LGALS3BP, RPL27A, CD151, UQCRC2, DLD, FARSB, EWSR1, LSS, FLG2, RDH11, PEX11B, LPCAT2, CLPTM1, TRIM25, ANXA2, KIAA1191, RPL22, RPL36A, EEF1B2, KLK11, LAMC1, H1-10, SNRPD3, SAP18, MTHFD1L, DNAJA2, LMAN2, RHOT2, CUL3, RRBP1, EBP, AK2, XRCC6, PCCA, DDX46, RPS2, DPM3, HEATR1, ARHGEF2, TIMM17A, RPSA, ATP5PO, RAB18, LSG1, MRPS5, PDCD11, SNRNP200, YWHAZ, GNAI3, EIF3L, PGRMC1, IMPDH2, PPIG, KPLCE, CERS2, AP2B1, BCLAF1, ELOVL1, ABCE1, MCM6, RPS4X, NUP160, PDIA5, ANXA6, BANF1, ATP2A2, EGFR, DLAT, TMEM263, SSR4, PRDX5, SNRNP70, TMEM214, PSMB5, CCAR1, SRSF7, COLGALT1, ITGA5, SRSF2, IK, LCLAT1, PSMC5, PC, ABCC1, DPM1, CALU, FSCN1, PRPF8, ABHD12, VPS16, TEX264, SLC30A7, ADAR, STOML2, TGM2, MLEC, TMX4, LPCAT4, EIF2S1, TLN1, ACSF2, PLRG1, PLEC, SRRT, PSMC4, FH, RPS25, PPIA, SEC24C, PDIA6, PSAT1, SPTLC1, CARS1, SELENOT, NSUN2, DSG1, SLC25A10, CAPNS1, MRPL15, TRAP1, GLUD1, PLAU, DDX21, CENPA, SGPP1, ERAP2, DDX54, MTHFD2, EEF1D, DAD1, CPNE3, NDUFS2, LARP4B, NPEPPS, RPL5, PSMB1, SHPRH, H1-0, AIFM1, NRP1, GANAB, CDK1, ME2, DECR2, SLC1A5, RUSF1, FAU, VDAC3, SLC25A24, NOP16, PIEZO1, DDOST, RRP12, RPL3, VPS35, HSPD1, TRIP12, ALDOA, PDIA4, MAGT1, SARS2, PYCR2, HP1BP3, ANPEP, PDHB, FASN, SYNCRIP, SUPT5H, DECR1, TRA2B, COL6A3, KRT80, PSIP1, AHNAK, UBAC2, CNBP, CCDC47, ACSL4, RAB1A, SRPRA, SFXN1, MSMO1, TMEM33, PTRH2, SERBP1, IQGAP1, SCCPDH, SRP72, DHX15, DDX24, MBOAT2, RARS2, ATP5MK, AKAP17A, LGALS7, LUC7L3, MYLK, IPO7, PUF60, NCLN, SCAF1, MOGS, NUP214, ATAD1, GRSF1, OAT, GNAI2, RPL35A, PLOD3, HIBADH, TMEM97, RBMXL1, MDH1, MTCH1, BRIX1, NDUFS1, RPL14, SEC61A1, GPR107, VAPA, SERPINH1, TMEM11, TXN, MICAL2, MSH2, CANX, PRPF6, CYB5B, ALDH3A2, TRPM4, HNRNPAB, PRPF40A, NUP37, MRPS18B, SCAMP3, PAFAH1B1, SPCS3, SLC25A5, HNRNPU, TUBB4B, SF3B2, EIF3H, NAP1L1, SF3B1, TPI1, PTPN14, AKR1C4, CNOT1, RAB27A, TPR, RPL4, PHF5A, VCP, SLC25A11, CCT2, N4BP3, SRSF11, RPL23, RCN1, ASAH1, SLC6A8, IMMT, S100A9, RPL29, PDHA1, POLR1B, GARS1, PKM, GNG12, FKBP8, TRMT10C, KRT8, FLOT2, MACROH2A1, MRPL10, NPM1, LPGAT1, APMAP, RFC2, TMEM223, SCO1, KRT2, ITPR3, EZR, DDX28, SND1, MRPL20, PPP1CC, S100A8, VDAC2, DNAJA1, TUSC3, TMEM164, NF1, RPL28, G6PD, NOP2, RFC5, NR3C1, CLTC, TOR1AIP1, LRP1, TOR4A, PLOD2, SLC25A1, CCT5, PLP2, ACLY, C11orf98, GSN, H4C1, DPAGT1, EPHA2, HSD17B12, TCOF1, SMARCA5, THRAP3, PSMC3, INTS1, TAGLN2, SLC25A12, DDB2, ACOT8, MTREX, SRPK1, HEXB, ECH1, H1-6, RTCB, CUL4B, DPYSL2, AHSA1, ZMPSTE24, SPTLC2, XRN2, CTBP2, EXOSC10, GAPDH, PELP1, RPS20, TRIM28, GPI, NSA2, AGTRAP, TRAM1, ATP2B1, DDX42, SLC25A3, CAP1, ITPR1, CTR9, HNRNPK, HADHA, TXNRD2, FNDC3B, LRPPRC, CPT1A, TLCD3A, MRPS9, GNB1, STT3A, RPL8, CSDE1, AGK, HYOU1, CLPTM1L, SHMT2, GBA1, RPL32, SCD5, BAZ1B, HNRNPD, VDAC1, MYO1C, NOC3L, PGAM5, SNRPD2, ATP5PD, CCT7, HARS2, ERMP1, RPL37A, KRT14, FMNL1, MDH2, RCE1, NUP93, PTGES2, AAAS, RPS3A, TSPO, MKI67, SLC25A6, PGD, LAS1L, SDHA, NDC1, KARS1, ZFR, FNTB, IGF2BP2, SRI, PPP1CA, EIF2A, PSMB2, RPL13A, SMARCE1, TIE1, CACTIN, ATP5PB, PES1, COL13A1, GPX1, ETHE1, GSTO1, IDH3B, WDR36, TBL3, SEC22B, FASTKD2, RPS23, SPTBN1, ACADVL, SFN, TMTC3, ACAA2, WDR18, CPSF2, TUT4, HNRNPA0, PLOD1, MTA2, GART, ACTA2, NKRF, PASD1, THOC6, COPB1, TMX3, H1-2, TIMMDC1, PRPF19, EIF6, AGPS, RUVBL2, CCT4, SLC4A1AP, TM9SF4, TXNRD1, ENDOD1, DHCR7, KRT16, ACTN4, RPL7L1, SUCLA2, ACTL8, FAR1, LASP1, GLS, RTN3, UTRN, SPATS2L, SERPINB4, RPL13, RPL36AL, TGM1, ZNF622, SPCS2, HM13, MCM2, EEF1G, KRT6A, SENP3, GNAI1, DYNLL1, MTPAP, PML, HACL2, HSPA8, CLIC1, ATP6V1H, CHSY1, DAP3, PTBP1, ARPC4, HDHD5, CTTN, UBA52, PDP1, HNRNPH1, RPS14, NOL6, GNL3, BCAP31, UGGT1, DDX50, SMARCD2, MYOF, RPS9, ENO1, SMARCC2, B3GAT3, SUN1, DBN1, TRMT61A, PRPF38B, COXFA4, MCM4, POLG, SEC23B, RAB2A, ELAVL1, SMC1A, TFB2M, HSD17B10, CDS2, CD44
